Gene lists read by software from the paper's tables and supplementary files (Rummagene). Names were converted to human gene symbols, whatever the organism studied; row order is not kept.

Genes (22): LHFPL3, USP20, MYO16, CNTRL, TRPC7, FSTL4, NR3C1, COL4A2, BRINP1, ADRB2, ASTN2, PHF19, COL27A1, OLFML2A, COL4A1, SLC4A9, NALF1, FGF1, HTR4, TRAF1, ARHGAP26, MVB12B
Column: brainsci-13-01658.nxml--Gene
Caption: symptomatic members of both families are detailed in a table. Secondly, a different table (**Table 3**)  List of common single nucleotide variations in both familiesUSP20TRPC7TRAF1SLC4A9PHF19OLFML2ANR3C1MYO16MVB12BLOC101929331LOC101926941LOC100996485LOC100288866LINC00992LINC00693LHFPL3–AS2LHFPL3HTR4FSTL4FGF1FAM155ACOL4A2COL4A1COL27A1CNTRLBRINP1ASTN2ARHGAP26ADRB2

Paper: PMC10741770
